Paper: PMC6818495
Gene lists read by software from the paper's tables and supplementary files (Rummagene). Names were converted to human gene symbols, whatever the organism studied; row order is not kept.

Column: mmc28.docx-0-Correlated_gene; mmc13.docx-0-Correlated_gene
Caption: Supplementary Table S13
Genes (10): CAMK1D, EMCN, FUS, IKZF1, KLHL29, LILRA1, MIEF1, PDE4D, PRKCZ, SPATA6L

Column: mmc22.docx-0-Gene_ID
Caption: Supplementary Table S7
Genes (15): MT-ATP6, MT-ATP8, MT-CO1, MT-CO2, MT-CO3, MT-CYB, MT-ND1, MT-ND2, MT-ND3, MT-ND4, MT-ND4L, MT-ND5, MT-ND6, NR4A2, TRNP1

Column: mmc24.xlsx-Sheet1-Unnamed_12
Caption: Supplementary Table S9
Genes (102): ADAM19, AGO4, ANKS1A, ARHGEF2, ATP1B1, BCKDK, BPTF, CDK6, COX4I1, CRBN, CTNNA3, CYP2D6, DCAF12, DCHS2, DENND4A, DHX57, DLG1, DYNC1I1, EDAR, EFEMP1, ELOVL6, EMCN, ENPP6, EPN2, F5, FGB, FSCN3, FUT2, GALNT13, GIPR, GLI2, HAT1, HDAC9, HECTD4, IFI44L, ITGAM, JAZF1, KAT8, KCND3, KCNK3, KIAA0232, KLHL29, KSR1, LEPR, LILRB2, LPP, MAGI3, MAL2, MAPKAPK2, MCCC1, MECOM, MITF, MPP7, MTCL3, NAA25, NCS1, NRG1, OCA2, PARK7, PATJ, PDE4D, PLEKHO2, POU6F2, PRDM6, PRKCZ, PRSS53, PTPN11, PUS1, PYGB, RAB11B, RAP1GAP2, RCL1, RERE, RIT1, RNF150, ROPN1L, S100P, SH2B3, SLC22A9, SLC26A9, STK11, STX1B, STX4, STX8, SUGCT, SULT1C2, SULT1C4, SYNGR1, TACC1, TCF7L2, TGFB2, TGFBR2, TGFBR3, TMEM201, TNFRSF6B, TSPAN18, USP50, VWA5B1, WDR43, WNT4, ZNF638, ZNF646

Column: mmc27.xlsx-Sheet1-Unnamed_8
Caption: Supplementary Table S12
Genes (1696): A4GALT, AACS, AADAT, ABCA12, ABCA2, ABCB7, ABCC11, ABCC3, ABCD4, ABCG1, ABHD12, ABHD5, ABI2, ABI3BP, ABLIM1, ABLIM2, ACAD10, ACAD11, ACAD8, ACAP2, ACKR1, ACOT7, ACP3, ACSF2, ACSF3, ACSL1, ACSS1, ACTA2, ACTB, ACTR5, ADAM15, ADAM18, ADAM19, ADAMTS18, ADAMTS19, ADAMTS9, ADARB2, ADD2, ADGRD1, ADGRF3, ADGRL2, ADH1C, ADH4, ADM, ADPRS, ADRM1, AFAP1, AFAP1L2, AFF3, AGAP3, AGO1, AGO3, AGO4, AGPAT2, AGTPBP1, AGXT, AIFM3, AIM2, AIMP2, AJAP1, AK4, AKAP9, AKNA, AKR1C1, AKR1C3, ALDH18A1, ALDH9A1, ALKBH2, ALLC, AMBP, AMBRA1, AMD1, AMPD2, AMPD3, ANAPC1, ANAPC4, ANKDD1A, ANKRD10, ANKRD28, ANKRD33B, ANKRD61, ANO10, ANO7, ANTXR2, ANXA11, AOAH, AP1B1, AP4B1, APOBEC3A, APOBEC3B, APOBEC3F, APOBEC3G, APOBEC3H, ARFGAP1, ARFGAP3, ARFRP1, ARGFX, ARGLU1, ARHGAP12, ARHGAP22, ARHGAP26, ARHGAP40, ARHGAP42, ARHGEF10L, ARHGEF12, ARHGEF2, ARHGEF25, ARHGEF3, ARHGEF7, ARID1A, ARID2, ARID4B, ARL11, ARL2, ARL2BP, ARMC3, ARRDC1, ART3, ASCC1, ASCC2, ASCC3, ASH1L, ASPN, ASXL1, ATAD2B, ATF4, ATG13, ATG2A, ATG2B, ATG3, ATG4B, ATL2, ATP10B, ATP13A1, ATP13A4, ATP13A5, ATP1A4, ATP5F1A, ATP5MGL, ATP6V1B1, ATP6V1E1, ATP8A2, ATXN2, ATXN7, ATXN7L1, AUP1, AWAT2, B3GAT1, BACH2, BAIAP3, BANK1, BARHL1, BATF2, BAX, BBOF1, BCAN, BCAR1, BCL2L10, BCOR, BDH1, BEND7, BIRC7, BIVM, BLK, BMPER, BMPR1A, BNIP3, BNIPL, BORCS6, BPTF, BRD2, BRSK2, BTG3, BTN2A2, BTNL8, BUB1B, C10orf105, C11orf58, C14orf39, C1orf159, C1orf167, C1orf216, C1orf56, C20orf202, C20orf203, C20orf204, C3orf49, C5orf24, C6orf120, C8G, C9orf78, CA12, CAB39L, CABLES2, CABYR, CACNA1I, CACNG7, CADM1, CADM3, CADPS, CAMK1D, CAMSAP1, CAMTA1, CAPN1, CARD19, CARD8, CARD9, CARMIL1, CARS2, CASQ1, CASR, CBFA2T3, CBLN2, CBX6, CBX7, CBY1, CC2D2B, CCDC134, CCDC141, CCDC142, CCDC181, CCDC24, CCDC25, CCDC57, CCDC60, CCDC66, CCDC77, CCDC88A, CCDC9B, CCM2, CCM2L, CCNC, CCNI2, CCNYL1, CCR4, CCT3, CCZ1, CCZ1B, CD247, CD300C, CD300E, CD300LD, CD300LF, CD34, CD47, CD82, CD86, CDC123, CDC42EP2, CDC42EP3, CDCA5, CDCA7L, CDH12, CDH15, CDH23, CDHR3, CDK10, CDK8, CDKAL1, CDKL1, CDON, CDR2L, CDX4, CEBPZ, CELA2B, CELF1, CELSR1, CENPC, CENPM, CENPU, CFAP119, CFAP300, CFAP36, CFAP61, CFAP69, CFAP74, CFL2, CHADL, CHAT, CHCHD5, CHCHD6, CHD1L, CHD2, CHD5, CHD6, CHMP7, CHN2, CHRM2, CHRNA2, CHRNA4, CHRNA5, CHRNB4, CHST10, CHST14, CHST6, CHTF18, CHTOP, CIB4, CIDEA, CIP2A, CIRSR, CIT, CITED1, CKAP5, CLCN3, CLCNKB, CLEC4F, CLIC3, CLIC5, CLIP1, CLIP4, CLK2, CLYBL, CMPK2, CNGB1, CNN3, CNOT10, CNTNAP4, COA6, COL11A2, COL1A2, COL20A1, COL28A1, COL8A2, COLQ, COPG1, CORIN, COX6A1, CPEB2, CPEB4, CPED1, CPLX4, CPNE7, CPS1, CRACR2A, CRAMP1, CREBRF, CRHBP, CRMP1, CRNKL1, CROCC, CRTAM, CRYBA2, CRYGB, CRYZ, CSAD, CST7, CSTPP1, CTLA4, CTNNA1, CTNS, CTR9, CTSB, CTSD, CTXN3, CUBN, CUL7, CUTA, CUX1, CYB5R3, CYFIP2, CYP11B1, CYP1B1, CYP20A1, CYP2D7, CYP4Z1, CYTH1, CYTH2, DAAM2, DACH1, DAGLB, DAXX, DBH, DBNDD1, DBX1, DCAF17, DCHS2, DCST2, DCTN1, DDX17, DDX46, DDX51, DDX56, DEF8, DEFB134, DENND10, DENND1B, DENND3, DENND4C, DGKZ, DHDH, DHRS3, DHTKD1, DHX35, DHX37, DIDO1, DIP2A, DIS3L, DISC1, DISP3, DLEU7, DLG1, DLL1, DLX2, DMD, DMWD, DNAH11, DNAH8, DNAJB12, DNAJB14, DNAJB4, DNAJC5, DNAJC6, DNAL4, DNLZ, DNMT3B, DNTT, DOK1, DPF2, DPP10, DPP6, DPP7, DPYSL4, DPYSL5, DQX1, DRC4, DRD2, DRGX, DSCAML1, DSG1, DSG3, DTNBP1, DUSP15, DUSP8, DYNLT2, DYNLT2B, DYSF, EBF3, ECM2, EDF1, EEF1A2, EEF1D, EEPD1, EFCAB10, EFCAB12, EFCAB8, EGFL7, EGFLAM, EHD1, EIF2AK1, EIF2AK2, EIF2D, EIF3E, EIF4E3, EIF4G2, EIF5A, ELAC2, ELAVL2, ELAVL4, ELMO2, ELOVL4, ELP2, EMCN, EME1, EML4, ENDOD1, ENO1, ENTHD1, ENTPD1, ENTPD6, ENTR1, ENTREP3, EP400, EPB41, EPB41L2, EPHB2, EPHX2, EPHX4, EPOP, EPS8L3, ERCC5, ERGIC1, ERI1, ERICH1, ERMARD, ERRFI1, ESPN, ESRRG, EWSR1, EXOC6, EXOC7, EXOSC7, EXT2, EYA2, F2, F5, FA2H, FAAP20, FABP4, FABP6, FADS3, FAM107B, FAM120B, FAM13B, FAM163B, FAM167A, FAM177A1, FAM20C, FANCD2OS, FARP2, FAS, FASTKD1, FASTKD4, FBLN1, FBLN7, FBN2, FBRS, FBXL18, FBXL19, FBXL2, FBXW5, FCER1G, FCGR2A, FCGR2C, FCGR3A, FDFT1, FEM1C, FERMT1, FEV, FEZ2, FGB, FGD3, FGF11, FGF12, FGG, FHAD1, FIRRM, FLI1, FLT4, FN1, FNBP1, FNDC11, FNIP2, FOXE3, FOXN4, FOXO1, FRA10AC1, FRMD4A, FSTL1, FTCD, FTH1, FUBP1, FUS, FUT2, FUT7, FYB1, G0S2, G3BP2, G6PC2, GADL1, GALNT11, GALNT2, GALR2, GAP43, GAREM2, GATA3, GATA4, GATAD2A, GATB, GATC, GBA1, GBA3, GCHFR, GCSAM, GCSAML, GFRA1, GGPS1, GID8, GINM1, GINS1, GINS2, GIPC2, GKAP1, GLB1, GLB1L2, GLB1L3, GLCCI1, GLMP, GLO1, GLRX, GMEB2, GNAI3, GNAS, GNB1, GNPDA1, GNPTG, GOLM1, GON4L, GOT1L1, GPA33, GPATCH2, GPCPD1, GPN2, GPR155, GPR156, GPR157, GPR179, GPSM1, GRAP2, GRB10, GREM1, GRIK4, GRIN1, GRIN2B, GRIP1, GRM7, GSDMD, GSE1, GSTM3, GTF3C4, GTPBP1, GTPBP4, GYS1, H6PD, HAAO, HACD1, HACD2, HACL2, HADHA, HAS2, HCK, HCN3, HDC, HECTD4, HECW1, HELB, HERC4, HFE, HGFAC, HHATL, HHLA2, HID1, HK1, HK2, HLA-DMA, HLA-DMB, HLA-DPA1, HLA-DPB1, HLA-DQA1, HLA-DQA2, HLA-DQB1, HLA-DQB2, HLA-DRB1, HMGA2, HMGN2, HNRNPD, HNRNPF, HNRNPH1, HNRNPK, HNRNPLL, HOPX, HORMAD2, HOXC5, HOXD1, HRH3, HSD17B12, HSD17B4, HSD3B7, HSPB8, HSPBAP1, HTR1A, HTR1D, HTR5A, HTRA2, HTT, HYLS1, IARS1, ICA1, ICA1L, IDI1, IDO1, IDO2, IDUA, IFI16, IFI44, IFI44L, IFIT2, IFT122, IFT57, IFT74, IGFBP2, IGLL5, IGSF21, IKBKE, IKZF1, IL19, IL1B, IL1RN, IL36B, IL5, INAVA, ING1, INO80B, INPP4B, INS, INSM1, INTS1, INTS10, INTS13, INTS15, IPO5, IQSEC1, IRAG1, IRAK3, ISY1, ITFG2, ITGA3, ITGA6, ITGAX, ITGB1, ITGB8, ITIH5, ITK, ITM2C, JAKMIP1, JAKMIP2, JAKMIP3, JAM3, JOSD1, JPT1, KANK4, KARS1, KAT8, KATNA1, KCNB2, KCNC3, KCNG3, KCNH2, KCNMA1, KCNQ2, KCNV2, KDELR2, KDM5A, KDM5D, KHDC4, KIAA0232, KIAA0319L, KIAA0930, KICS2, KIF12, KIF1A, KIF3C, KIFBP, KIFC1, KIR2DL1, KIR2DL3, KIR2DL4, KIR3DL1, KIR3DL3, KLC3, KLHL21, KLHL22, KLHL29, KLK12, KLRD1, KMT2E, KNL1, KPNA1, KPRP, KRTAP12-1, KRTAP5-5, KRTCAP2, LAIR1, LAMA5, LAMB3, LAMTOR2, LAMTOR3, LAPTM4A, LARGE1, LARP4B, LARS1, LASP1, LATS1, LBX2, LCE1A, LCE1F, LCE2B, LCE5A, LCE6A, LCN10, LCN6, LCNL1, LCP2, LDLRAD3, LEMD1, LENEP, LENG1, LENG8, LHX4, LHX8, LILRA1, LILRA2, LILRA3, LILRA5, LILRA6, LILRB1, LILRB2, LILRB3, LILRB4, LIME1, LIPA, LIPJ, LIPK, LIPM, LIPN, LKAAEAR1, LMF1, LMNA, LMX1A, LONP2, LONRF2, LOXHD1, LOXL3, LPIN3, LPP, LRIG1, LRIG2, LRMDA, LRP2, LRP4, LRPAP1, LRRC1, LRRC27, LRRC3B, LRRC43, LRRN2, LSM14B, LSMEM1, LSP1, LYPD2, LYVE1, LYZL2, LYZL4, MAB21L4, MACF1, MACROH2A1, MACROH2A2, MAD1L1, MADD, MAFA, MAGEE2, MAGI3, MAMDC4, MAN1B1, MAP3K8, MAP4K3, MAP7D1, MAPK6, MAPK8, MAPK9, MAPRE1, MAS1, MAT2B, MATCAP2, MBOAT7, MCAT, MCFD2, MCM10, MDK, MDM4, MECOM, MED12L, MED15, MED7, MEF2D, MEI1, MEN1, METAP1D, METTL21C, METTL8, MEX3A, MGAT1, MGAT3, MGST3, MICAL2, MICALL2, MID1, MIDEAS, MIEF1, MIGA2, MIIP, MLH1, MLLT6, MLXIP, MMP11, MMP17, MMP26, MMRN2, MNDA, MPDZ, MPHOSPH10, MPPED1, MPZ, MRM2, MROH7, MRPL23, MRPL32, MRPL53, MRPS22, MRPS27, MRPS31, MRPS34, MSANTD1, MTA3, MTERF4, MTG2, MTHFD2, MTIF3, MTPAP, MTX1, MTX2, MUC1, MUC4, MUC5B, MVB12B, MYADM, MYCN, MYH1, MYH15, MYH2, MYH3, MYH4, MYH8, MYO18A, MYO1G, MYO5A, MYRF, NAA15, NAA35, NAA40, NAALADL1, NACC2, NAGA, NAGK, NAIF1, NAMPT, NANP, NAXD, NBEAL1, NCAM1, NCAPD3, NCDN, NCOA3, NCOR2, NDFIP1, NDUFA6, NDUFAF7, NDUFV3, NECAP2, NEIL3, NEK3, NEK7, NELL1, NEXN, NF1, NF2, NFAM1, NFASC, NFATC1, NHLH1, NINJ1, NINJ2, NINL, NIPSNAP3A, NKAIN4, NLRC5, NLRP12, NME7, NOC4L, NOL4L, NOL8, NOL9, NOS3, NOTUM, NPEPL1, NPHP4, NPVF, NPY2R, NR1H3, NRP1, NRP2, NRROS, NRXN2, NSFL1C, NT5DC3, NT5DC4, NTM, NTMT2, NTRK3, NUAK2, NUDCD3, NUDT1, NUP210L, NUP43, NUP50, NXPH1, OBSL1, OCA2, ODAD1, OFD1, OGDHL, OGN, OLA1, OLR1, OPN5, OPRL1, OR11L1, OR14A16, OR1L1, OR1L3, OR1L8, OR2L8, OR51M1, OR52E2, OSBPL10, OSBPL2, OSCAR, OSR1, OTOF, OTUD7A, OVOL2, PABIR3, PABPC4, PACSIN2, PACSIN3, PAFAH2, PAICS, PAIP2B, PAK2, PAPOLG, PAQR5, PAQR6, PARP10, PARP2, PARP9, PARVA, PASK, PATJ, PAX8, PAXIP1, PAXX, PCDH1, PCDH15, PCGF1, PCMT1, PCYT1A, PDCD2, PDE4B, PDE4D, PDE4DIP, PDE6C, PDE9A, PDGFB, PDIA5, PDK1, PDK4, PDRG1, PEAR1, PELI2, PER3, PGM2, PGR, PHF1, PHF10, PHF21A, PHLDB1, PHPT1, PHTF1, PHYH, PI4KA, PIEZO1, PIGV, PIGX, PIGZ, PIK3C2B, PIK3R1, PIP4K2B, PITPNM2, PITX1, PKLR, PKNOX1, PLA2G2A, PLA2G5, PLA2R1, PLAAT2, PLAGL2, PLB1, PLCD4, PLCG1, PLCH2, PLD4, PLEKHA6, PLEKHA7, PLLP, PLRG1, PLXDC1, PLXNA2, PLXND1, PM20D1, PMEPA1, PMPCA, PMS2, PNISR, PNLIP, PNMA1, PNPT1, POFUT1, POLA2, POLE4, POLR1B, POP5, POSTN, POU2F1, POU6F2, PPAN, PPDPF, PPID, PPIE, PPM1A, PPP1CB, PPP1R14C, PPP1R14D, PPP1R16B, PPP2R2A, PPP2R2C, PPP2R5B, PRAMEF11, PRCP, PRDM11, PRDX2, PRH2, PRIMPOL, PRKAB1, PRKAB2, PRKAG2, PRKCE, PRKCZ, PRKRIP1, PRMT1, PRPF6, PRPSAP1, PRR5-ARHGAP8, PRRC1, PRRX1, PRSS53, PSAP, PSD4, PSG1, PSG2, PSG4, PSG5, PSMA5, PSMA7, PSMB1, PSMB5, PSMB8, PSMB9, PSMD4, PSMD6, PSMD9, PSMF1, PTF1A, PTH2R, PTK2B, PTK6, PTP4A3, PTPMT1, PTPN11, PTPN4, PTPRC, PTPRN, PTPRT, PTPRU, PTTG2, PURB, PUS7, PYCARD, PYGM, PYGO2, QPCT, QRICH2, QSER1, R3HCC1, RAB20, RAB37, RAB3IP, RAB5A, RABGAP1, RABL2A, RAC2, RAD50, RAD51, RAE1, RAET1E, RAG1, RAG2, RALGAPB, RALGPS1, RANGAP1, RAPGEF2, RAPGEF4, RAPH1, RASGEF1C, RASGRP2, RASL10A, RASSF4, RAX, RBCK1, RBFOX3, RBM27, RBM33, RBM34, RBM46, RBMS1, RC3H2, RCBTB1, RCHY1, RCN1, RCSD1, RELCH, RER1, RERE, RETNLB, REV3L, RFESD, RFX3, RGL2, RGPD3, RGPD8, RGS12, RGS19, RGS4, RHBDD1, RHBG, RHOBTB3, RHPN1, RIN2, RINT1, RIOK1, RIT1, RMDN2, RNF10, RNF14, RNF168, RNF186, RNF216, ROPN1, RORC, RPAP1, RPL13A, RPL22, RPL26, RPL3, RPLP1, RPS18, RPS19BP1, RPS21, RPS4Y2, RPS6KA1, RPUSD4, RSAD1, RSAD2, RSPH1, RSPH14, RSPO1, RTEL1, RTF1, RTN1, RUSC1, RXRB, S100A1, S100A13, SAC3D1, SACK1D, SACK1F, SAMD10, SAMD3, SAMD8, SAPCD2, SARDH, SATB1, SBF2, SBSPON, SCAF11, SCAF4, SCARB1, SCARF2, SCN4B, SCTR, SCUBE1, SDCBP2, SDF4, SDHAF3, SDHB, SDHC, SEC16A, SEC61A2, SELENOI, SELL, SELP, SEMA4A, SEMA4G, SEMA5B, SENP5, SENP8, SERPINA1, SERTAD2, SESN3, SETX, SEZ6, SF1, SFMBT2, SFPQ, SFSWAP, SGIP1, SGK1, SGK2, SH2B2, SH2D5, SH3BP1, SH3BP4, SH3GLB2, SHARPIN, SHC1, SHF, SHH, SHPK, SHROOM1, SIAH1, SIAH2, SIGLEC10, SIGLEC11, SIGLEC12, SIGLEC14, SIGLEC6, SIL1, SIRAL1, SIRAL2, SIRPA, SIRPB1, SIRPB2, SIRPD, SIRPG, SIRT1, SIRT4, SIX6, SKI, SLAMF8, SLAMF9, SLC11A1, SLC12A2, SLC17A4, SLC17A9, SLC18A1, SLC1A1, SLC20A1, SLC22A11, SLC22A12, SLC22A2, SLC22A5, SLC24A1, SLC25A12, SLC25A15, SLC25A26, SLC25A37, SLC25A44, SLC25A45, SLC26A9, SLC29A4, SLC2A11, SLC2A4RG, SLC2A5, SLC32A1, SLC39A7, SLC49A4, SLC4A2, SLC4A5, SLC4A7, SLC50A1, SLC66A2, SLC7A1, SLC9A1, SLC9A8, SLU7, SMARCA2, SMARCA4, SMARCD3, SMC6, SMCO1, SMO, SMUG1, SNED1, SNU13, SNX16, SNX2, SNX24, SNX8, SORBS1, SORCS1, SOWAHA, SOX30, SOX6, SP100, SPACA7, SPATA20, SPATA2L, SPATA33, SPATA6L, SPDL1, SPDYA, SPG7, SPMIP5, SPMIP8, SPRR1A, SPRR2B, SPTSSA, SQLE, SRMS, SRP72, SRPK2, SRRM4, SRSF7, SS18L1, SSB, SSBP3, SSR1, SSR2, ST3GAL4, ST6GAL2, ST6GALNAC4, STAMBPL1, STC2, STEAP1, STEAP2, STK25, STK32B, STK36, STKLD1, STOX2, STRBP, STRIP1, STX11, STX16, STX4, STYK1, SUDS3, SUGCT, SULF2, SUN2, SUPT20H, SVOPL, SYK, SYNDIG1, SYNGAP1, SYNGR1, SYT10, SYT6, SYT8, SYVN1, TAB1, TAF4, TAFA5, TAGLN2, TAP1, TAP2, TAPBP, TAPT1, TARBP1, TAS1R1, TAX1BP1, TBC1D1, TBC1D30, TBC1D31, TBC1D5, TCAIM, TCEA2, TCERG1, TCF25, TCL1B, TDO2, TEK, TEKT2, TELO2, TEN1, TEX29, TFAP2B, TFB1M, TFRC, TGFBR3, TH, THAP3, THAP6, THAP7, THBS2, THG1L, THOC5, TIAM1, TIAM2, TIFAB, TIGD3, TIMD4, TIRAP, TJAP1, TLE4, TLX1, TM2D1, TM4SF19, TM4SF5, TM7SF2, TM7SF3, TM9SF2, TM9SF4, TMC4, TMCC2, TMCO4, TMCO5A, TMEM139, TMEM140, TMEM158, TMEM167A, TMEM237, TMEM25, TMEM273, TMEM52, TMEM79, TMEM87B, TMPRSS5, TMUB1, TNFAIP8, TNFRSF10C, TNFRSF11B, TNFRSF13C, TNFRSF1B, TNFRSF8, TNFRSF9, TNFSF13B, TNK2, TNNT3, TNP1, TNRC18, TNRC6B, TOGARAM2, TOLLIP, TOMM40L, TOP1MT, TOR1A, TP53, TP53I11, TPD52L2, TPP2, TPRG1, TRAF6, TRAPPC12, TRAT1, TRDN, TRIAP1, TRIB1, TRIB3, TRIL, TRIM13, TRIM24, TRIM29, TRIM46, TRIO, TRIT1, TSACC, TSEN2, TSEN34, TSFM, TSNAX, TSPAN12, TSPAN18, TSPAN33, TSR3, TTC17, TTC31, TTC7A, TTK, TTL, TTLL10, TTLL12, TTLL7, TTYH2, TUBA4B, TUBB3, TXNRD1, TYW3, U2AF1, UAP1L1, UBA5, UBAC1, UBAP2L, UBE2I, UBQLN1, UBTF, UBXN11, UBXN7, UCHL3, UCKL1, UGP2, ULK1, ULK4, UNG, UNKL, UPRT, USP20, USP24, USP28, USP33, USP42, UTRN, VANGL2, VDAC2, VIPR1, VKORC1, VN1R3, VPS13D, VPS26B, VPS52, VSIG8, VSNL1, VSTM1, VWCE, WBP1, WBP2NL, WBP4, WDFY4, WDR27, WDR35, WDR37, WDR4, WDR53, WIPF1, WIPI2, WNK1, WNT7A, WRAP53, WT1, WWC3, XKR6, XRCC4, XXYLT1, YES1, YOD1, YTHDF1, YY1AP1, ZBED5, ZBTB20, ZBTB43, ZBTB46, ZBTB7B, ZC3H12D, ZC3H6, ZC3H8, ZDHHC15, ZDHHC19, ZDHHC4, ZFHX3, ZFP1, ZFP42, ZFP62, ZFPL1, ZFPM2, ZGPAT, ZHX3, ZMIZ2, ZMYM4, ZMYND8, ZNF12, ZNF124, ZNF133, ZNF239, ZNF276, ZNF337, ZNF365, ZNF419, ZNF445, ZNF484, ZNF496, ZNF512B, ZNF550, ZNF618, ZNF638, ZNF852, ZNG1B, ZNRF1
